Paper: PMC12903676
Source: Rummagene, which extracts columns of genes from supplementary tables. Genes are given as human symbols even where the study used another organism, and not in the table's order.

Column: 13046_2025_Article_3625.nxml--GENE
Genes (5): NFE2L2 NQO1 GCLC HMOX1 SLC2A1
